Paper: PMC9589009
Source: Rummagene, which extracts columns of genes from supplementary tables. Genes are given as human symbols even where the study used another organism, and not in the table's order.

Column: mmc1.docx-0-Gene
Caption: Multimedia component 1
Genes (16): HPRT1, ID1, MMP13, NOTCH1, NOTCH2, NOTCH4, RPL13, RPS19, RPS5, RUNX2, SDHA, SERPINE1, TBP, TNFRSF11B, TNFSF11, YWHAZ
